Paper: PMC11093010
Gene lists read by software from the paper's tables and supplementary files (Rummagene). Names were converted to human gene symbols, whatever the organism studied; row order is not kept.

Column: tbcr-04-25.nxml-Table_1-Gene
Genes (24): ARID1A, ATM, ATR, BRCA1, BRD4, CDK12, CDK13, CHEK1, ERBB2, FGFR1, LYN, MRE11, NF1, NSD3, PTCH2, RAD21, RB1, RPS20, RSPO2, SPEN, STK11, TP53, WRN, ZNF703
